Gene lists read by software from the paper's tables and supplementary files (Rummagene). Names were converted to human gene symbols, whatever the organism studied; row order is not kept.

Genes (33): CCND1, CHST10, CLEC3A, COL6A2, FOXF2, GATA6, GBP1, GDF15, GREM1, IBSP, IFIT1, IFIT2, IFIT3, IGFBP3, IRX3, IRX5, ITGBL1, LY75, LYVE1, MGST1, MT1G, NANOS1, PTHLH, RAP1A, S100A2, SCGB1D2, SCGB2A2, SLITRK4, SOX4, TFPI, VAMP8, ZFP36L1, ZNF185
Column: mmr-16-06-8665.nxml--Gene_symbol
Caption: in NP and AF of patients with IDD were extracted from these identified DEGs (**Table I**)  The 35 common differentially expressed genes present in the nucleus pulposus and annulus fibrosis of patients with intervertebral disc degenerationCOL6A2LYVE1IRX5SOX4GATA6IBSPVAMP8FOXF2IFIT1IFIT2SCGB2A2IGFBP3IFIT3NANOS1CCND1ZFP36L1TFPIRAP1AITGBL1S100A2GBP1PTHLHGREM1MGST1Hyal1IRX3C5ORF62SLITRK4GDF15SCGB1D2CHST10LY75ZNF185MT1GCLEC3A

Paper: PMC5779940
